Gene lists read by software from the paper's tables and supplementary files (Rummagene). Names were converted to human gene symbols, whatever the organism studied; row order is not kept.

Genes (11): ABCD2 CASP5 CCR2 CX3CR1 CXCR3 DUSP4 FGF11 FOS OLR1 PMVK TNFAIP3
Column: 41598_2025_34576_MOESM2_ESM.docx-6-Gene

Paper: PMC12864738
